Gene lists read by software from the paper's tables and supplementary files (Rummagene). Names were converted to human gene symbols, whatever the organism studied; row order is not kept.

Genes (5): FBXO34, HERC2, IL1RAPL1, TNFSF10, WWOX
Column: v1.xml-Table_2-Unnamed_2

Paper: PMC3111761
